Paper: PMC8801136
Gene lists read by software from the paper's tables and supplementary files (Rummagene). Names were converted to human gene symbols, whatever the organism studied; row order is not kept.

Column: MGG3-10-e1793-s001.docx-1-Unnamed_0
Caption: (1‐6a/6b). Each exon was PCR amplified using GoTaq G2 Flexi DNA Polymerase (Promega; Table **S1**)  Table S1‐S3  Click here for additional data file
Genes (16): OTX2 SHOX2 EGR1 GHRH LHX3 GLI2 POU1F1 LHX4 PROP1 GHRHR HMGA2 IGF1R HESX1 SOX4 PITX1 SOX3
